Paper: PMC6397284
Source: Rummagene, which extracts columns of genes from supplementary tables. Genes are given as human symbols even where the study used another organism, and not in the table's order.

Column: 41598_2018_37895_MOESM3_ESM.xlsx-Supplementary_Dataset_2-Gene-Name
Caption: the average methylation in promoters for each of the two groups, defining promoters as −**2**  Dataset 2
Genes (508): ABCA13, ABCB7, ABCC3, ACACA, ACSM3, ADAM20, ADAM28, ADAMDEC1, ADAMTS5, ADGRG4, ADPGK, AGTR2, AKR1D1, AMMECR1, AMY2B, ANKFN1, AP1S2, APEX2, APOOL, APTX, AR, ARFGEF2, ARHGAP17, ARHGAP21, ARHGAP32, ARHGEF6, ARID4B, ARMCX2, ARMCX6, ASB12, ASPA, ATG4A, ATOSA, ATP11C, ATP6AP2, ATXN3L, AWAT2, BAALC, BABAM2, BBIP1, BCLAF3, BEX1, BEX2, BLMH, BRCA1, BRS3, BRWD1, BTAF1, CA5B, CABP5, CADM1, CALCR, CASK, CCDC77, CCSER2, CD163L1, CD36, CD40LG, CD99L2, CDH19, CDH2, CENPI, CEP290, CEP85L, CFAP206, CFAP61, CFAP70, CHD2, CHD9, CHIC1, CHM, CHML, CHORDC1, CHRM2, CHRNA3, CHST7, CLC, CLCN4, CLEC6A, CLIC2, CLRN3, COCH, COL10A1, COL4A5, COL4A6, CP, CRADD, CRISP3, CSK, CSRNP3, CTNNA2, CTNNA3, CUL3, CXorf51B, CXorf65, CYBB, DACH2, DCC, DCX, DEFB115, DEFB132, DENND2B, DGKH, DGKK, DIAPH2, DIAPH3, DIPK2B, DLGAP1, DMD, DNAAF6, DNAJB14, DNAJB7, DNASE1L1, DNMT3B, DSG4, DUSP9, DYNAP, DYNLT3, DYTN, EBP, EDA2R, ELF1, ELK1, ENOX2, EPHA6, EPS15, ERC1, ERCC6L, ESD, ESR2, EVI2A, EVI2B, F8, FAM111B, FAM156A, FAM199X, FAS, FDXR, FEM1B, FGD1, FHL1, FMR1, FOXO4, FOXR2, FTSJ1, FUNDC1, GABRA3, GABRE, GDPD2, GGPS1, GJB1, GLIS3, GLRA2, GNAS, GNAT3, GPATCH8, GPC6, GPR101, GPR173, GPR34, GPR65, GPR82, GPRASP1, GRID1, GRIPAP1, GSDMA, GYG2, GYS1, HAUS7, HCCS, HCFC1, HDX, HECTD2, HEMGN, HEPH, HERPUD1, HIF3A, HIPK3, HMBOX1, HMGN5, HNRNPH2, HSD17B10, HTATSF1, HTR2C, HUWE1, IDH3A, IDS, IFNA16, IFNE, IGBP1, IGSF1, IL18, IL1RAPL1, IL2RG, IQCJ-SCHIP1, IQSEC2, ITFG1, ITIH6, KCNC2, KCND1, KCNH8, KDM5C, KDM6A, KIF18A, KIF21A, KIF4A, KLF8, KLHL34, KNTC1, KRABD4, KRT222, KRTAP21-1, KRTAP24-1, KRTAP4-1, KRTAP4-2, KRTAP9-3, KRTAP9-7, KSR1, LCA5L, LDOC1, LGI1, LHFPL6, LIPI, LMO3, LPAR4, LRRC49, LRRIQ1, LUC7L3, MAGEA11, MAGEB1, MAGEB4, MAGED2, MAOB, MAP7D2, MAP7D3, MBD1, MBNL3, MBTPS2, MED12, MED12L, MEIS2, METTL15, METTL4, MFSD11, MGST1, MID2, MMP26, MMP3, MORF4L2, MOSPD2, MRPL33, MRPL46, MRPS11, MRTFB, MSN, MTM1, MTMR10, MTMR8, MYL12A, NAALADL2, NAP1L2, NCBP2L, NCOA5, NDC80, NDUFB11, NEGR1, NETO2, NHSL2, NLGN4X, NRDE2, NRG1, NRG4, NRK, NSD3, NT5DC1, NUP62CL, NXF3, NXT2, OFD1, OPHN1, OPN3, OR4A47, OR4F15, OR4F6, OR4K13, OR4K17, OR51A2, OR51A4, OR6C76, OR6X1, OTUD5, OVCH2, OXR1, P2RY10, P2RY13, PABIR3, PAK3, PBDC1, PCLO, PDCD4, PDCD6IP, PDHA1, PDZD11, PFKFB1, PGRMC1, PHEX, PHF8, PHKB, PIGA, PIK3C3, PIM2, PIN4, PIR, PKM, PLCZ1, PLEKHA1, PLN, PLP1, PLS3, PMFBP1, PMP22, POLI, PORCN, POU2F1, PRPS1, PRR16, PRR32, PRRG1, PRTG, PSMD10, PSME3IP1, PTPRR, PUDP, PWWP3B, RAB39B, RAB40A, RAB8B, RAB9A, RAD51B, RADX, RAI2, RAP2C, RAPGEF2, RBM10, RBM41, RCHY1, REPS2, RFX7, RGS1, RGS7BP, RIBC1, RIC1, RLIM, RPGR, RPL10, RPL17, RPL17-C18orf32, RPL39, RPS4X, RPS6KA3, RPS6KA6, RSRC2, RTL8B, RTL9, RUVBL2, SAMSN1, SCAF4, SCAPER, SDHD, SENP8, SERPINA7, SERPINB10, SERTM2, SETDB2, SGCG, SH3BGRL, SIAH1, SIGLECL1, SLC14A2, SLC15A5, SLC17A6, SLC25A21, SLC25A43, SLC25A5, SLC25A52, SLC25A53, SLC35A1, SLC36A2, SLC9A7, SLFN14, SLITRK2, SLITRK4, SLITRK6, SMARCE1, SMC1A, SMG1, SMPX, SOX6, SPANXN1, SPANXN2, SPATA22, SPIN2A, SPIN2B, SPIN4, SPTLC3, SRSF2, SSH2, STAG2, STK26, STK38L, STPG2, SULT1E1, SYBU, SYCP2, SYNE2, SYP, SYTL4, SYTL5, TANC2, TAS2R14, TAS2R20, TAS2R46, TASL, TBC1D8B, TBX22, TCEAL1, TCEAL2, TCEAL3, TCEAL4, TCEAL5, TCEAL8, TCEAL9, TENT5D, TEX15, TFAM, THOC2, TLR8, TMEM114, TMEM187, TMEM244, TMEM245, TMEM255A, TMEM35A, TMEM47, TMLHE, TMSB15B, TMSB4X, TNKS, TNMD, TRAPPC2, TREX2, TRO, TRPC5, TSC22D3, TSPAN19, TSPAN7, TSPYL2, UACA, UBAP2, UBQLN2, UGGT2, UPRT, UQCC1, USP11, USP26, USP3, UXT, VEGFD, VGLL1, VSIG4, WDR44, WFDC10A, WFDC11, WFDC9, WNK1, XPNPEP3, ZBTB33, ZCCHC18, ZCCHC2, ZDHHC15, ZDHHC9, ZFP36, ZHX3, ZIC3, ZMAT1, ZMYM3, ZMYND8, ZNF239, ZNF275, ZNF280D, ZNF334, ZNF345, ZNF41, ZNF432, ZNF449, ZNF45, ZNF493, ZNF530, ZNF630, ZNF676, ZNF701, ZNF71, ZNF808, ZNF850, ZNF880, ZRSR2, ZSCAN30, ZXDB

Column: 41598_2018_37895_MOESM4_ESM.xlsx-myDiff-25p_U1T16methPROM8v2Xmin-Gene-Name
Caption: in physically active than inactive subjects (Fischer test, FDR < 0.001 with at least **3**)  Dataset 3
Genes (21): AMELY, ARG1, ASB15, BBOX1, C2CD5, EXOC5, FOCAD, FSCB, KLRC4, MECOM, MED23, MT-CYB, OR6C70, PKIA, SAA2-SAA4, SAA4, SERPINI2, STAMBPL1, SUPT3H, SYT16, TRPC4
